Paper: PMC10828585
Source: Rummagene, which extracts columns of genes from supplementary tables. Genes are given as human symbols even where the study used another organism, and not in the table's order.

Column: mmc2.xlsx-CRISPR_screen_out_inhibitors-AADAC
Genes (1683): ABCA12, ABCA2, ABCA8, ABCG5, ABL1, ABO, ACAD9, ACADL, ACAT2, ACER1, ACLY, ACOD1, ACOT2, ACOT6, ACSL1, ACSL3, ACTR2, ACVR1B, ACVR2A, ACVR2B, ADAM15, ADAM2, ADAM22, ADAMTS10, ADAMTS3, ADAMTSL2, ADAR, ADCY2, ADD3, ADGRB2, ADGRG7, ADGRL4, ADM, ADM2, ADNP, ADORA1, ADORA3, ADRA2C, ADRM1, AFAP1L2, AFTPH, AGA, AGMO, AGO2, AGTRAP, AHR, AHSA1, AIFM3, AIP, AK2, AK3, AK9, AKAP1, AKR1A1, AKT1, AKT2, ALDH1L2, ALDOC, ALG10, ALOXE3, ALPK3, AMBRA1, AMELX, AMMECR1, ANAPC5, ANAPC7, ANGEL2, ANGPTL7, ANKDD1B, ANKEF1, ANKFN1, ANKRD34A, ANKRD42, ANKRD46, ANKUB1, ANO6, ANP32D, ANXA2, ANXA6, AP2A1, AP2S1, AP5B1, APH1B, APLP1, APOBEC2, APOBR, APOL1, APOL4, APOM, APPL2, AQP1, AQP6, ARC, ARF5, ARF6, ARFRP1, ARHGAP25, ARHGAP39, ARHGAP44, ARHGDIA, ARHGEF10, ARHGEF10L, ARHGEF37, ARHGEF39, ARID1A, ARID1B, ARL1, ARL10, ARL11, ARL6, ARL6IP6, ARMC10, ARMCX1, ARPC2, ARPC3, ARRDC4, ART1, ASB8, ASCC3, ASCL1, ASCL5, ASH1L, ASZ1, ATAD2B, ATG10, ATG101, ATG12, ATG14, ATG16L2, ATG3, ATG5, ATG7, ATG9A, ATMIN, ATP13A1, ATP13A2, ATP2A2, ATP5F1A, ATP5F1B, ATP5PF, ATP6AP1, ATP6AP2, ATP6V0C, ATP6V1C1, ATP6V1G1, ATP7A, ATP8B3, AUP1, AURKB, AVPI1, AZGP1, AZI2, B2M, B3GALT5, B3GAT3, B3GNT6, B3GNT8, B4GALT1, B9D1, BACC1, BAG1, BAG5, BAG6, BAIAP2, BAZ1B, BCAM, BCL2L1, BCL6, BCL7A, BCR, BDKRB2, BEAN1, BECN1, BFSP2, BHLHE41, BICD2, BICDL2, BMPR2, BNC2, BNIPL, BOC, BPIFB1, BRD2, BRMS1, BRWD1, BSN, C10orf90, C17orf67, C19orf81, C1GALT1, C1GALT1C1, C1QBP, C1QTNF6, C1orf115, C1orf210, C21orf91, C7, C8orf74, C9orf40, CA14, CA3, CA6, CABLES1, CACUL1, CADM2, CALHM2, CALML4, CAMK2N2, CAMSAP3, CAMTA1, CAP1, CAPN6, CAPS, CARF, CASP8, CAV1, CAVIN1, CBLC, CC2D1A, CCDC107, CCDC13, CCDC15, CCDC177, CCDC40, CCDC6, CCDC9B, CCL20, CCL3L1, CCNJL, CCNT1, CCNT2, CD109, CD164L2, CD274, CD47, CD48, CD72, CD74, CD9, CDC25B, CDC37, CDC42BPB, CDC42EP3, CDC42SE1, CDC50A, CDC50B, CDC6, CDCA5, CDH1, CDK1, CDK10, CDK12, CDK13, CDK2, CDK4, CDKN2B, CDKN2D, CDNF, CDS1, CEACAM18, CEACAM21, CELA1, CELSR2, CENPA, CEP55, CEP57L1, CER1, CERS4, CFAP418, CFAP90, CFB, CFLAR, CFP, CHAF1B, CHAT, CHCHD5, CHD1L, CHEK2, CHIA, CHIC2, CHKA, CHMP2A, CHMP3, CHMP5, CHN2, CHP1, CHRNA1, CHRNA7, CHST8, CHUK, CIDEC, CIMAP1C, CIMAP3, CIT, CKS2, CLDN6, CLDN7, CLEC2D, CLEC4C, CLMN, CLN8, CLPB, CLVS1, CLYBL, CMAS, CMIP, CMTM5, CMTM6, CNDP2, CNEP1R1, CNN3, CNNM1, CNOT1, CNOT4, CNOT7, CNTFR, COBL, COG1, COG2, COG3, COG4, COG5, COG6, COG7, COG8, COL1A2, COL4A4, COL8A1, COQ8A, COTL1, COX17, COX4I2, COX6C, CPSF2, CPSF4, CPXM1, CR1, CRAMP1, CRCP, CREB1, CREBBP, CREM, CRIP3, CRK, CRNN, CROCC, CRYGS, CSF1, CSK, CSNK1G1, CSNK1G3, CST9L, CSTF1, CT45A2, CTAG2, CTAGE9, CTDNEP1, CTDSPL, CTNS, CUBN, CUL1, CUL3, CYP1A1, CYP26A1, CYP2A13, CYP2C19, CYP4F22, CYP7A1, DAG1, DBR1, DBX1, DCAF17, DCDC2, DCLK1, DCP1A, DCPH1, DCTN5, DDIT3, DDIT4, DDIT4L, DDX23, DDX3X, DDX50, DEFA1, DEFB103A, DEFB125, DEFB4B, DEGS1, DENND2A, DENND2D, DENND4A, DENR, DEPDC1, DEPDC1B, DES, DFFB, DGAT1, DGKI, DHRS2, DICER1, DIO3, DIP2A, DMAP1, DMRTA2, DMTN, DMXL2, DNAI1, DNAI2, DNAI4, DNAJA2, DNAJC3, DOCK5, DOK1, DPF2, DPP8, DR1, DRAP1, DRC5, DSCC1, DSTYK, DTWD1, DUS4L, DUSP12, DUSP4, DUSP5, DUT, DVL1, DYDC2, DYNC2I2, E2F1, E2F2, ECPAS, ECT2, EEA1, EEF1B2, EEF2K, EFNA1, EFNB2, EGFR, EHHADH, EHMT2, EID2B, EIF2A, EIF3J, EIF4A3, ELAPOR1, ELF4, ELF5, ELK3, ELOF1, ELP1, ELP3, ELP4, EMC2, EMC4, EMC6, EMC8, EML4, ENHO, ENPP2, ENPP5, EOLA2, EP300, EPHA10, EPHB2, EPM2A, EPYC, ERBB2, ERBB3, ERCC6L, ERLEC1, ESPL1, ESPN, ESPNL, ESS2, ETV1, EXOSC2, EXPH5, EXT2, EZR, F2RL1, F8A1, FABP5, FABP7, FADD, FAF2, FAM162B, FAM174B, FAM177A1, FAM180A, FAM184B, FAM193A, FAM221A, FAM236B, FAM53B, FAM78A, FAM81A, FAM91A1, FBLN1, FBLN5, FBRSL1, FBXL7, FBXL8, FBXO11, FBXO16, FBXO28, FBXO34, FBXO43, FBXW12, FEM1A, FERMT1, FES, FEZ1, FGF1, FGF18, FGF4, FHL2, FITM2, FKBP1A, FLACC1, FLOT2, FMO5, FNDC7, FNTA, FOLH1, FOXD2, FOXM1, FRAT1, FREM2, FSTL5, FTL, FZD9, G3BP1, GAB1, GAB2, GABRB3, GABRE, GADD45A, GALE, GALNT7, GAMT, GANAB, GAS2L3, GATA1, GATB, GBA1, GBF1, GCLC, GCNT7, GDE1, GDF11, GEMIN2, GGA1, GHDC, GIMAP6, GJB1, GJB2, GJC1, GLMN, GLMP, GLRA3, GLRB, GLRX3, GML, GMPR, GMPS, GNAT2, GNB4, GNB5, GNE, GNPNAT1, GOLGA6L6, GOLPH3, GOLPH3L, GOSR1, GP1BA, GPAA1, GPANK1, GPAT2, GPC1, GPC5, GPM6A, GPR158, GPR18, GPR31, GPR37, GPR45, GPR62, GPR63, GPRC5A, GRAMD2B, GRB2, GRHL1, GRHPR, GRIA4, GRIN2D, GRM1, GRM8, GSTA4, GSTA5, GSTT2B, GTPBP4, GTSF1, GUCY2D, GYPC, H2AB2, H2AZ1, H2BC15, H4C12, H4C16, HAL, HAUS1, HAUS8, HAVCR2, HBEGF, HCFC2, HCRT, HDIP1, HECTD1, HEMK2, HERC2, HERC6, HES1, HEXIM1, HEYL, HIC2, HINT1, HLA-A, HLA-C, HLA-DQA1, HLA-DQB1, HLA-DRB5, HLA-E, HMCN1, HMGB2, HMGB3, HMGCS1, HMX3, HNRNPA2B1, HNRNPL, HNRNPU, HOXA7, HOXD9, HPGDS, HS3ST2, HSBP1L1, HSD11B1, HSD3B2, HSPA13, HSPA4L, HSPA8, HSPB1, HSPG2, HTR1A, HTRA3, HVCN1, HYDIN, IARS1, IDH2, IDO1, IFI16, IFI27L2, IFI35, IFIT1B, IFNB1, IFNGR1, IFNGR2, IFT172, IGFALS, IGSF3, IKBIP, IKBKB, IKZF1, IKZF4, IL1R1, IL1RAP, IL22, IL36G, IL36RN, IL4I1, IL6ST, ILDR1, ILF2, ILK, IMPG2, ING4, INO80C, INPP5E, INPPL1, INSIG1, INSR, INTS13, IPO11, IPO13, IPPK, IQCK, IRF1, IRF2, IRF4, IRX3, ISCU, ISL1, IST1, ISX, ITFG1, ITGA2, ITGA6, ITGA7, ITGB1, ITGB3BP, ITPK1, ITPRID2, IVNS1ABP, IZUMO4, JAGN1, JAK1, JAK2, JARID2, JMJD6, JUP, KANK4, KANSL1L, KAZN, KBTBD11, KCNA1, KCNJ11, KCNJ13, KCNK2, KCNK5, KCNT2, KCTD5, KDM4B, KDM5B, KDM6A, KDM7A, KEAP1, KGD4, KIAA0930, KIAA2012, KIF15, KIF5B, KIRREL1, KITLG, KLF15, KLHL13, KLHL17, KLHL22, KLHL23, KLHL26, KLHL29, KLHL6, KLK1, KLK14, KLRC1, KMT2B, KMT2C, KMT5C, KNSTRN, KRAS, KRIT1, KRT12, KRT25, KRT4, KRT40, KRT84, KRTCAP2, LAMB3, LAMTOR1, LAMTOR3, LAPTM5, LCE5A, LCN2, LDAF1, LGALS3BP, LHFPL1, LHX5, LIMCH1, LIMS4, LIN9, LIPH, LLGL2, LMNA, LMO1, LMO4, LOC102724594, LONRF3, LOXL3, LPAR5, LPIN1, LRBA, LRCH2, LRFN2, LRFN4, LRRC19, LRRC71, LRRD1, LRRK2, LSM14A, LSM2, LSP1, LTBR, LYN, LYSMD2, MAEA, MAK, MAL, MALL, MAMLD1, MAN1A2, MAP2K3, MAP2K6, MAP2K7, MAP3K13, MAP3K14, MAP3K19, MAP3K4, MAP3K7, MAP3K8, MAP4K4, MAP4K5, MAP7, MAPK1, MAPK14, MAPKAP1, MARCKSL1, MARF1, MBD2, MBLAC1, MBNL1, MBOAT2, MBP, MBTPS1, MCC, MCCC1, MCM2, MCM3AP, MCM5, MCTP1, MCTS1, MDM2, MDM4, MEAK7, MED16, MED21, MED23, MED24, MED8, MEGF10, MEGF6, MEOX2, MET, METTL26, METTL9, MEX3B, MFAP1, MFGE8, MFSD1, MGAT5, MGAT5B, MGLL, MGMT, MIPOL1, MITF, MKI67, MKNK2, MLLT11, MLLT6, MLPH, MLXIPL, MMAB, MMP1, MMP11, MMP7, MNAT1, MORC2, MORN4, MOSMO, MPHOSPH10, MPHOSPH8, MPHOSPH9, MRPL42, MRPS2, MRPS7, MS4A3, MSGN1, MSMP, MSR1, MSRB1, MTA2, MTO1, MTSS1, MVB12A, MVB12B, MVD, MYBL2, MYBPC1, MYBPC2, MYC, MYEOV, MYH3, MYL12B, MYO10, MYO1B, MYO9B, MYOF, MYOM2, MYOT, NAA30, NAA80, NAE1, NALCN, NANS, NARS1, NBN, NBR1, NCAPH2, NCEH1, NCK1, NCKAP5L, NCKIPSD, NCLN, NDC80, NDP, NDUFAF4, NDUFAF6, NEB, NECAB3, NEDD1, NEDD4, NEIL3, NEK10, NELFE, NEU1, NEUROG1, NFKB1, NHSL3, NIFK, NIPBL, NKAP, NLRC3, NLRC5, NLRP10, NLRP4, NLRP9, NPAS4, NPM1, NPNT, NPR1, NPTN, NR4A1, NR4A3, NRP1, NSMCE3, NT5DC3, NUBP2, NUDC, NUDT18, NUDT7, NUFIP2, NUP205, NUP210L, NUP37, NWD1, NXPH1, OAS1, OAT, OCA2, OCEL1, ODAPH, ODR4, OGT, OR10AC1, OR10AG1, OR10G3, OR10G6, OR10Q1, OR13C8, OR13D1, OR14J1, OR1E1, OR1J1, OR2A12, OR2B11, OR2D3, OR2V1, OR4C15, OR4C46, OR4K14, OR4K2, OR4P4, OR4X2, OR51V1, OR52A1, OR52D1, OR56B4, OR5AC2, OR5D13, OR6M1, OR8B12, OR8G1, OR8G5, OR8S1, ORMDL1, ORMDL3, OSBPL10, OSBPL6, OSR1, OSR2, OTC, OTOP1, OTUD4, OTUD6A, OTUD7B, OVCH2, P2RY1, P2RY14, P2RY2, PAG1, PAK1IP1, PAK3, PAK4, PANX1, PARD6G, PARVA, PARVB, PATJ, PCBP2, PCBP4, PCDH18, PCDHB5, PCDHB7, PCED1B, PCIF1, PCMTD2, PCSK2, PCSK9, PDCD6, PDE3A, PDE4D, PDGFRA, PDIA3, PDPN, PDS5A, PDSS2, PDZD8, PDZRN3, PEA15, PELI1, PEX1, PFAS, PFKFB2, PGAP4, PGF, PGRMC2, PHF7, PHIP, PHKB, PHLDA2, PHLPP1, PHOX2B, PI4KA, PI4KB, PIANP, PIF1, PIGB, PIGT, PIGU, PIGW, PIGY, PIK3CA, PIK3CB, PIK3CG, PIK3IP1, PIK3R3, PIM1, PIMREG, PIN4, PINK1, PIP4K2A, PIP4P1, PIP4P2, PIP5K1A, PITPNC1, PITX2, PKIB, PKM, PKNOX1, PKP3, PLA2G1B, PLA2G5, PLBD1, PLCB2, PLD1, PLEC, PLEK2, PLEKHF2, PLEKHG3, PLEKHG6, PLEKHJ1, PLGLB2, PLK1, PLK3, PLP1, PLPP2, PLSCR1, PLTP, PLXNA3, PMEL, PMEPA1, PMP2, PMP22, PMS1, PNPLA2, PNPLA7, POFUT4, POGZ, PON2, POU1F1, POU2F2, PPA2, PPCDC, PPCS, PPIL2, PPP1CA, PPP1R10, PPP1R11, PPP1R14B, PPP1R15B, PPP1R16B, PPP1R3E, PPP1R8, PPP2R5B, PPP5C, PRADC1, PRAMEF9, PRDM14, PRKAG2, PRKAR1A, PRKCE, PRKCSH, PRKCZ, PRKD3, PRKRA, PRL, PRMT2IP, PROCA1, PROKR1, PRPF6, PRR15, PRR15L, PRSS27, PRSS41, PRSS8, PSD4, PSG3, PSKH1, PSMB11, PSMB5, PSMB7, PSMB8, PSMB9, PSMD10, PSMD5, PSMD6, PSMD7, PSME2, PSME3, PSMG3, PTCH1, PTGDS, PTGIR, PTMS, PTPA, PTPN11, PTPN13, PTPN2, PTPN6, PTPN9, PTPRA, PTPRM, PTPRS, PURB, PUSL1, PWWP2B, PXN, PYGL, PYGO1, QPCTL, QRFP, QRICH1, QTRT1, RAB11FIP4, RAB17, RAB23, RAB27A, RAB29, RAB3A, RAB8A, RABEP2, RACGAP1, RAP1GDS1, RAPGEF3, RASA2, RASEF, RASGRP3, RASL10A, RASSF9, RBCK1, RBM18, RBM7, RBMS3, RBMY1F, RBPMS, RBX1, RCVRN, RDH11, REEP6, REL, RELA, RELB, RER1, RFK, RFX5, RFX7, RFXANK, RFXAP, RGCC, RGP1, RGS10, RGS11, RGS14, RGS16, RGS7BP, RHBDF1, RHBDL1, RHEB, RHOA, RHOV, RIC8A, RIGI, RIPK1, RIPK4, RIPOR2, RIPPLY2, RLN1, RNASEH2B, RNF114, RNF144A, RNF145, RNF151, RNF19A, RNF20, ROCK1, RPF2, RPL13, RPL23A, RPL35, RPL5, RPN2, RPS12, RPS6KA3, RPS7, RRAGD, RRP1, RSBN1, RSPO1, RTKN2, RTP3, RUNX2, RUVBL1, RUVBL2, RXRG, RYR2, RYR3, S100A1, S100A11, S100A16, S100A9, S100B, SACK1E, SACK1F, SAP130, SARNP, SATB1, SBDS, SCAF4, SCAF8, SCAMP1, SCAMP3, SCARF1, SCIN, SCN1A, SCN3B, SCRIB, SDC4, SDE2, SDF2L1, SEC14L4, SEC22A, SEC61A1, SELENOK, SEMA3F, SEMA3G, SEMA4F, SEMA4G, SEMA6A, SEMA6D, SERHL2, SERPINA12, SERPINB1, SERPINB9, SERPINF1, SERPINH1, SETDB1, SF1, SFR1, SFRP4, SFT2D1, SFTPD, SGCG, SGO1, SH2D3A, SH3RF1, SHC1, SHC4, SHCBP1, SHCBP1L, SHISA2, SHISA5, SHMT1, SHOC2, SIPA1, SIRPB1, SIVA1, SKAP2, SKP2, SLA2, SLC16A1, SLC16A3, SLC22A16, SLC24A5, SLC25A19, SLC25A33, SLC25A53, SLC29A3, SLC2A1, SLC2A4, SLC30A5, SLC33A1, SLC35A1, SLC35A2, SLC35E3, SLC38A2, SLC39A4, SLC40A1, SLC45A2, SLC46A1, SLC49A3, SLC4A1, SLC50A1, SLC7A7, SLCO2B1, SLPI, SMARCA5, SMARCC1, SMG1, SMG7, SMIM11, SMIM22, SMIM7, SMTN, SMYD2, SNCA, SNED1, SNRK, SNRPB, SNRPE, SNTG2, SNX17, SNX18, SNX27, SNX3, SNX6, SNX7, SOCS1, SOCS7, SORBS3, SORT1, SOS1, SOX9, SP1, SPACA4, SPAG17, SPAG9, SPARCL1, SPATA16, SPATA3, SPCS1, SPCS3, SPDYA, SPI1, SPIN2A, SPINK7, SPN, SPOP, SPRR2B, SPRTN, SPRYD3, SPSB4, SQLE, SRD5A1, SRP19, SRPRA, SRPX2, SRRM4, SSPN, SSR2, SSR3, SSX7, ST3GAL3, ST3GAL4, ST6GAL1, ST6GALNAC1, ST6GALNAC3, STAMBP, STAT1, STAT3, STAU1, STK17B, STK24, STK25, STK3, STK38L, STK40, STOML2, STRN4, STS, STX12, STYX, SUCLG1, SUFU, SURF4, SUSD6, SVEP1, SWI5, SWSAP1, SYF2, SYPL1, SYT9, TAB1, TAB3, TAC3, TAC4, TACSTD2, TADA2A, TAF1, TAF11L4, TAF2, TAF4, TAF7, TAOK2, TAP1, TAPBP, TARS2, TAS2R14, TAS2R40, TBC1D10B, TBC1D25, TBC1D3F, TBCA, TBK1, TBL1Y, TBL3, TBX19, TBXA2R, TCAF1, TCF20, TCF24, TCHH, TCTN1, TEAD1, TECPR1, TECR, TEDC2, TEKTIP1, TENM3, TESK2, TET1, TEX15, TFAP2A, TFAP4, TFDP1, TFF3, TFPT, TG, TGFBR3, TGIF1, TGM2, THAP4, THEM5, THEM6, THRSP, THY1, TINAGL1, TK1, TLCD1, TLCD2, TLE1, TLK2, TLX3, TM4SF1, TM9SF2, TM9SF4, TMA7, TMCC2, TMCC3, TMED10, TMED2, TMEFF1, TMEM127, TMEM130, TMEM14C, TMEM167A, TMEM186, TMEM208, TMEM212, TMEM215, TMEM229A, TMEM43, TMEM45B, TMEM51, TMEM74B, TMEM82, TMEM87A, TMEM87B, TMEM9, TMPRSS12, TMTC2, TMX4, TNFSF4, TNFSF9, TNNI2, TNNT1, TNS4, TOP1, TOP2B, TOR1B, TOR4A, TP53RK, TPCN1, TPM3, TPRG1L, TRA2B, TRAF3IP3, TRAF4, TRAPPC11, TREML2, TRIB1, TRIB2, TRIM29, TRIM38, TRIM56, TRIM8, TRIP12, TRMT10A, TRMT1L, TRNP1, TRPC4AP, TRPM1, TRPM7, TRPV4, TSACC, TSKU, TSPAN10, TSPAN13, TSPAN4, TSSK2, TTC31, TTLL8, TTPA, TUT4, TUT7, TWSG1, TXNRD1, TXNRD3, TYR, U2AF2, UBA2, UBA6, UBALD1, UBASH3A, UBE2B, UBE2C, UBE2F, UBE2N, UBE2O, UBE2V1, UBE3B, UBLCP1, UBQLN1, UBXN11, UCKL1, UGT1A9, UGT8, UNC119, UNC50, UNC93B1, UPF2, UQCC1, UQCC6, UROS, USP39, UTRN, UXS1, VDAC2, VMA21, VN1R5, VPS13A, VPS16, VPS29, VPS4B, VRK1, VRK3, VRTN, WBP4, WDR11, WDR19, WDR46, WDR5B, WDR7, WDR75, WIPI2, WNK2, WNT3A, WRNIP1, WSCD1, WWP2, XRCC4, XRCC5, XRN1, YIPF5, YPEL1, ZBP1, ZBTB1, ZBTB10, ZBTB39, ZBTB41, ZC2HC1C, ZC3H12A, ZC3H15, ZC3H3, ZDHHC11, ZDHHC17, ZDHHC5, ZFC3H1, ZFP36L2, ZFP82, ZFPL1, ZFYVE1, ZG16B, ZMAT3, ZMYM2, ZNF182, ZNF185, ZNF2, ZNF214, ZNF233, ZNF257, ZNF280B, ZNF319, ZNF341, ZNF570, ZNF616, ZNF627, ZNF746, ZNF768, ZNF787, ZNF845, ZNF878, ZNHIT2, ZSCAN18, ZSCAN22, ZWILCH

Column: mmc5.xlsx-Hub_genes_of_WGCNA_modules-Gene
Genes (92): ACVRL1, ANKK1, ANXA8, AQP3, ARHGAP9, ARID4B, ASPM, ATAD5, ATRX, AURKB, BDP1, BIN2, BIRC5, C6orf132, CALHM5, CALML3, CDCA8, CDT1, CENPE, CIP2A, COMMD4, CRISPLD2, ECT2, ELOB, FILIP1L, GCC2, IKZF1, ITGAL, JAM2, JCAD, KIF15, KIF20B, KRT5, LAMTOR4, LCK, LUC7L3, MATR3, METTL24, MRPL28, MRPS12, MRPS34, MYSM1, NDUFB10, NDUFB7, NKTR, NMRAL1, NUBP2, OLFML1, PDGFRB, PKMYT1, PLK1, PNISR, POLK, RIF1, ROCK1, RPL18, RPL18A, RPL28, RPL29, RPL36, RPS15, RPS16, RPS2, RPS28, RPS9, S100A14, S1PR1, SASH3, SASS6, SCAF11, SENP7, SFN, SGO2, SLAMF6, SMC4, SNX20, SREK1, SRSF11, TACSTD2, TEDC2, TK1, TMEM150C, TNS4, TPX2, TRIM29, TRMT13, TROAP, TSHZ2, VAV1, ZFC3H1, ZNF148, ZRANB2
